Paper: PMC12051277 (part 4 of 7)
Source: Rummagene, which extracts columns of genes from supplementary tables. Genes are given as human symbols even where the study used another organism, and not in the table's order.

Column: 12943_2025_2320_MOESM5_ESM.xlsx-S4_04_Venn-DEPs-Unnamed_1; 12943_2025_2320_MOESM5_ESM.xlsx-S4_04_Venn-DEPs-Unnamed_3
Genes (900): ABCD3, PSMD6, RDH11, KIAA2013, TSPO, AHSA1, GSK3B, MLEC, TRIM56, ATP1A1, DHCR24, TBC1D15, HSD17B7, NOMO1, NFXL1, YES1, CDC73, ATP6V1B2, TOR3A, CUL1, PPAT, MAD1L1, MRPL3, PTPN6, VPS52, ACTN4, PSMD8, MVD, PSMB7, NIT2, FASTKD4, RPIA, ABCE1, RBM12, TRMT1, KPNB1, ZC3HC1, PRPF31, SEPTIN2, CPNE3, DHRS7B, MAPK14, AP2M1, ARHGAP5, ZMYM4, TBL1XR1, FAM120A, RNF14, MAPRE3, URB1, HECTD3, TLN1, CORO1B, KNTC1, DCPH1, SH2D4A, SELENBP1, IDH1, PRMT5, NECAP1, RAB33B, PSMD12, AP3S1, DPM1, PLXNB2, UBE3C, DNM2, PTGR2, EIF3I, SERPINB1, SPATA20, SMC3, AFG2A, SETMAR, HSPA13, ROCK2, FKBP4, ME2, SEPTIN8, ELAVL1, NAT10, EPS8L2, DPYSL2, AKR1C3, EIF4A1, NOB1, CCT6A, TRIM25, TATDN1, SLC27A3, CFL2, UPF1, NUP107, RARS2, PRPF19, NUP85, NDUFV1, APEH, RCC1L, EIF2A, LARP7, SNX5, RPL13A, LAS1L, WDR18, RBCK1, FLII, ATP2B1, TKT, PHGDH, GUSB, ACO2, MAPKAPK2, MOCS3, TECR, TUFM, UTP4, DHX9, SLC16A1, CCZ1, G6PD, BAIAP2L1, DDX47, HSP90AB1, SMG8, ENO1, EDEM3, CSRP1, ACADVL, MYEF2, SNX8, USP39, IFT81, DHX16, USP24, FKBP8, DNAJC3, LNPEP, MAP2K2, DDX3X, IREB2, HSD17B11, MCM3, ADK, UGDH, GPX4, NUDT19, TRIM3, GTF3C3, RFC5, AURKB, DDX28, RPL8, SAMM50, DDB1, DDX56, PSMB6, POLR2C, UTP3, MACROH2A1, RPS9, MT-CO3, DIS3, COPB1, ZNG1A, CPSF1, GPI, NUP210, MCTS1, GAPVD1, CLPB, HNRNPL, PON1, MCM2, COG4, EPHX2, CCT8, RABGGTB, RPS6, JAK3, WIPI2, CPT2, RPS6KB2, EFL1, ELP3, PRPF39, AKTIP, KDM1A, GLE1, MAGT1, ATAD3A, POLA1, NLE1, TOP3A, DNAJC7, PARP1, PNO1, ADD1, OLA1, ATP5F1C, CTU2, ACSL3, ATIC, OXR1, ATG9A, AAAS, VCP, NUCLEOLIN, MARK2, OSGEP, SHMT2, FOXRED1, RB1, ATP5F1A, CHAMP1, TCP1, LARS1, CDK5RAP3, EIF3E, RPL18A, UMPS, PPM1A, ARHGDIA, A2M, PREB, DNM1L, KATNAL2, WASHC4, DDX54, DSG2, KIF1A, TBCD, TRMT1L, MCCC1, NEDD4L, NCEH1, DDX42, PPWD1, AAMP, LRRC40, FAHD2A, TKTL2, ACLY, TPMT, SMCHD1, ITPK1, RAB13, KARS1, GART, POLE, STAT5B, GMDS, SHMT1, POLR2H, TUBGCP6, HSP90B1, DICER1, TRMT6, PLTP, DHX15, NQO1, SMG7, PDXK, HMGCS1, NIBAN1, BZW1, STXBP3, RAB1B, DNPEP, ARL2, PTPN11, RALB, COMP, ZW10, PDIA4, RABGGTA, GPN1, TMEM209, CLPX, EIF2D, COG3, ZGPAT, XPO7, RPS7, ARIH1, SHTN1, NSUN2, ECH1, BAZ2A, PCYT2, SPAG1, CHD4, TUBA1A, PRDX4, DLD, TMEM38B, CRNKL1, FDPS, LACTB2, GSR, ACSM3, PIGS, HIBCH, ISCA1, PKN1, SGPL1, THUMPD3, SLC25A28, AARS2, DECR1, ACADS, USP5, GSS, HEATR6, POLD1, DNAJC10, EMC1, ATP6V1A, DYNC1H1, SYNCRIP, TBCB, RRM2B, NCSTN, RAB7A, FXR1, LONP1, DOCK5, CNDP2, COMMD2, DDX1, DOCK1, MAP2K4, PABPC4, QDPR, LYPLAL1, PEX3, HACL1, PHKA1, DDX17, RUVBL2, DCAF13, HADH, RIOX2, RANGAP1, HEATR5B, HNRNPUL1, PSMD13, TXNRD2, SMARCA5, XPNPEP1, TMX1, SHOC2, BCKDHA, ELAPOR1, RAB35, EXOC2, DLAT, MOSPD2, MYO1C, DPH6, ARFGEF3, CCT5, PLEKHA5, ACTL6A, AASDHPPT, BABAM1, SLC25A22, PSMA3, STK39, NCLN, HM13, C1orf167, NVL, HSPH1, SPTAN1, EIF4G3, CSTF1, IQGAP3, SNCAIP, MVK, SF3B3, FLNB, HADHB, HNRNPU, LIG3, TALDO1, NDUFAF1, PLCB4, RAB5C, LMAN1, NUDCD1, XAB2, AGK, METTL14, SEPTIN7, CLPTM1, P4HB, OXCT1, IQSEC2, CCNB2, XRCC5, CYP51A1, CMBL, PFKL, NDUFA10, PCCA, OAT, ECHS1, PRDX2, CDC37, OPA1, PIAS4, MON2, EIF2B4, SCYL2, CARS1, ACTR1A, LRRC8A, GNAI3, MRPS10, ILF2, WDR5, LLGL2, RPL3, LSS, THOC1, HOOK1, CHID1, TUBGCP3, EIF4G2, HADHA, VARS1, MAT2A, GFPT1, CCDC22, STAT1, HAUS4, CSE1L, ACTR3, UHRF1, RABL2A, RPL4, SMARCB1, HYOU1, ARF4, RPL7, MTHFD1, MBOAT7, RAB21, C3, PSMD14, CAND1, ALDH1A1, DPYSL5, ITIH4, MIDEAS, CPSF3, MAEA, SLC25A1, RAF1, PRDX3, YIPF5, DOCK7, AHCYL1, CCAR2, PRKCD, KLKB1, CDC42BPG, ALDH6A1, RRM2, EXOSC9, ABHD16A, RRP9, NAA25, MVP, DPP9, PMPCA, USP14, EPPK1, POLR2B, CPOX, CASP6, DDX21, SAMHD1, PDHX, CPSF2, DIMT1, FASN, CLTC, THOC3, PDPK1, MIPEP, PGD, ATAD1, ATAD3B, LTA4H, BICD2, CPNE1, NCAPH, HARS1, STT3B, CSK, CKAP5, GLS, MDH1, TTLL12, SURF1, PRPF8, EPRS1, CSNK1E, SLC25A20, CBX4, COQ6, RBBP7, POLRMT, BUB3, LMNB2, XRCC6, GTF2I, SNRNP200, MAGEA2, RAB3GAP2, PPP2R1A, ERI1, MAOA, WDR77, MCM4, PLEKHA7, INTS1, PSMG2, PON2, PPM1F, OGT, AGAP3, BCKDHB, MTA1, GALM, PLRG1, DDI2, MTMR11, TMED3, LBR, YME1L1, PSMC5, LRRC47, ATM, NAA50, PAFAH1B1, HK1, MGME1, ARAP1, POR, LRBA, AKR7A2, PGM3, PRKAG1, MRPL47, NUDC, TRMT5, CSTF3, EXOSC4, THOP1, PRMT3, STAT3, IMPA1, SUCLA2, SNX6, NSF, ETFB, EXOSC2, PA2G4, ARCN1, ALDH4A1, DHRS4, NKRF, BAG5, TFB1M, GALK2, EIF2S1, EXOC4, PAICS, ZC3HAV1, KDM2A, PLCG1, GMPPB, PHKG2, RAB28, ALDH9A1, DDX39B, PUF60, KRT18, ACADM, GALNT2, STARD10, EXOC1, EEF2, ISOC1, ATP1A3, YARS2, RNF40, AKT1, PPP6C, DHX36, PSMD2, POLR3A, FLNA, MLH1, MCM7, RNF31, MTCH2, STEEP1, FKBP5, RABEP2, RCC2, SRPRA, RACGAP1, GTF3C5, WDR12, DUS3L, AACS, PRKAA1, CLIP1, VPS45, ARPC2, PHB2, CLN6, PDCD6IP, PTPMT1, RAB3D, TELO2, GNAI2, SDSL, PTGR3, MYO19, PSAT1, LMNA, USP47, PHF8, NOP58, ISYNA1, NCDN, ANAPC7, LMNB1, PLEKHA6, RNH1, ARF5, DDX3Y, BLTP3B, CRYL1, ATL3, HNRNPM, ABCF3, NCOA5, CCDC154, CSDE1, HSPA4, BRAT1, MCU, ORC4, SETD3, SIN3A, ENOPH1, RTCA, LYAR, ELAC2, PAPOLA, IVD, FLOT1, HNRNPLL, TUBGCP2, ILKAP, RRM1, MTAP, SNX2, ALDH3A2, MAD2L1, COQ5, ARHGAP18, GPHN, RPP30, IPO8, VIPAS39, CYBC1, CAP1, ADSS1, AARSD1, DARS1, RPL6, VDAC1, ERLIN2, RARS1, SFXN3, NAE1, GATB, PRDX1, RHBDD2, PSME4, FBL, GBF1, IDH2, HSP90AA1, PFKM, TWF1, ANXA4, HSDL2, HSPA1A, PEX13, POLR1C, DDX50, UBA1, DHX37, VWA8, ARRB1, RELCH, DCAF7, LDHB, AHCY, GDAP1, ZMPSTE24, EEF1A2, RAB5A, PPFIBP1, DLST, PLK1, HPGD, UBE2Q1, ACO1, EXOSC8, CCT4, FLAD1, GTF3C4, SPTLC1, DKC1, SPRYD4, XPO1, FARSB, KIFBP, MCM5, GSK3A, HSD17B4, LMF2, IRAK4, LRPPRC, GLYR1, VPS36, NFS1, GOT2, PELO, TXNRD1, NUP54, SAE1, UBE2K, MRPL19, IPO9, INTS12, DDX5, DGKA, COPA, MTHFD1L, YARS1, LRCH3, HDLBP, TDP2, TARDBP, TIPRL, SMPD4, OIP5, LRSAM1, IMMT, DCAF6, PSMD3, RFC4, DGCR8, CARM1, DAAM1, RUFY1, SLC25A3, EXOSC7, GPD2, SPOUT1, RANBP2, ACAD8, NUP133, UTP15, AFDN, DSTN, METTL1, SUCLG2, TMEM205, TUSC3, OXSR1, STRBP, RPL35A, KYAT3, ESRP1, GOPC, TSFM, HACD3, PFAS, TCAF1, ASF1B, APIP, USO1, TARS2, TOMM70, TBC1D5, HSD17B8, MAGED1, PTPN23, VDAC2, CNP, UQCRC2, MYH9, HNRNPR, CARS2, MRPL44, IGF2BP3, GMPPA, PSMC4, TUBAL3, DDOST, RRAGC, EMC3, KIF23, POLD2, ZFR, RHOC, KIF2C, ASNS, EEFSEC, SUPV3L1, CDK4, NIBAN2, CDC20, PNPT1, SNX9, DVL2, SH3GLB1, ATP6V1C1, GCN1, NADK2, SLC27A4, AHCTF1, PTCD3, PDCD11, CMAS, ANXA5, PUM3, EXOSC1, DNAJA1, TBL3, CBR4, EIF2B2, STOM, OGA, EIF2B1, GLRX3, GNB2, ACAT1, SCAF4, SLC25A5, AIFM1, HACD2, ELP2, RUVBL1, HSPA8, IQGAP1, WDR33, PSMB5, MRPS22, SLC7A5, ARIH2, FAH, PPP5C, GDI2, POLR1A, APRT, SCYL1, RBM47, NFIC, SBDS, HSPA5, GLT8D1, LAP3, ANKRD16, ARHGEF7, RPS8, GNA11, GLUD1, MPG, THOC6, MICU1, QSOX2, DUS1L, SIGMAR1, NDUFS2, TRIP13, RAB5B, FIBP, PPP2R2A

Column: 12943_2025_2320_MOESM5_ESM.xlsx-S4_04_Venn-DEPs-Unnamed_7; 12943_2025_2320_MOESM5_ESM.xlsx-S4_04_Venn-DEPs-Unnamed_9
Genes (827): VDAC3, CNDP2, PRPF39, RBM12, G6PD, NDUFS2, NSD3, LARS2, POLE, MTAP, RBCK1, DNAJA1, BCS1L, GUSB, RPL23A, NAA25, PTGR3, STAT3, EIF4G2, RETSAT, PLPP1, SEPTIN7, DPH6, SUCLA2, PM20D2, PSMD6, ATAD3B, DICER1, ACADVL, LRRC8A, KIAA0319L, CCT2, PRPS1, PUM3, HSD17B8, AGAP3, ATP2B1, XRCC5, EIF4G1, CSDE1, P4HB, TRIM25, FLNB, SHTN1, TMEM209, QDPR, JAK3, RRP9, DCAF7, PSMD14, CCT5, SUCLG1, CFL2, CS, FLII, MBOAT7, C10orf88, RAB3D, SH3GLB1, PSMA6, TMX1, DYNC1LI2, HOOK3, ATP6V1C1, SNX9, ZNG1A, HLTF, SND1, ATP1A1, SETD3, PPFIBP1, PABPC4, HSPA9, RUVBL1, HSP90AA1, VIPAS39, NIBAN2, TMX2, ARL6IP5, ARHGEF7, PRKAG1, MRPL37, RPL6, CDC20, TBC1D15, LDHB, POR, PLTP, MAD1L1, NOMO1, FOXRED1, PNPT1, ORC4, EXOC2, TRMT1, NUP210, CDC42BPG, PSMD12, VDAC1, DNM1, GLRX3, ABCE1, RPIA, ACADS, GOPC, AHCYL1, PRKCD, MLH1, RPS6KB2, CYP20A1, HNRNPUL1, NUDT19, IDH2, SNCAIP, APEH, LRBA, IARS2, MIDEAS, HTRA2, FARSA, NVL, NAT10, ELAC2, BCAR1, DOCK5, UTP20, EEF1G, ELP3, SLC25A25, NUDCD1, MCM5, TRMT61B, DCPH1, PRDX1, HACL1, MYO1C, DCK, EEFSEC, WDR33, HSPA8, AARSD1, SLC12A2, LRRC47, ATAD1, SCYL1, GBE1, CEP85, SRPRA, UTP4, DARS1, HIBCH, FLOT1, ACADM, BICD2, SIGMAR1, EFL1, OGT, ACACA, ALDH9A1, BLTP3A, LTA4H, CRNKL1, ACAT1, RRM2, CPOX, DDX3X, RILPL1, CNOT3, ROCK2, POLR3A, HYOU1, ELAPOR1, EEF2, UBAC2, PGM3, RABL2A, EXOSC9, MAD2L1, LMF2, ERLIN2, RAC1, GFPT1, ACTN4, DDHD2, OGA, TRMT5, TBCB, RAB3GAP2, THOP1, SHOC2, MOCS3, KIAA2013, OPA1, SRPK1, INSR, HSPA5, IMMT, PCNA, XAB2, PDXK, NFS1, NRBP1, KATNA1, RNF214, GMPPB, SHMT2, OXCT1, GLYR1, PA2G4, PTPN11, HDLBP, WARS1, WDR1, SEPTIN2, ATP5F1A, LRSAM1, CCT8, MIPEP, ABHD16A, MYEF2, SIN3A, CUL1, ARRB1, POLD1, RANGAP1, RPL18A, PPP1R7, PEX3, EIF2A, DPP9, EPB41L2, SAMM50, CSE1L, GPI, HSP90B1, ITIH2, DDX42, NLE1, NSUN5, CDK2, POLR2B, VPS13A, SKIC8, NEDD4L, AUP1, ACSL3, PRDX4, HSPA1A, UBE2K, NECAP1, ECHS1, RUFY1, STXBP3, ZMPSTE24, KIF2A, PHF8, EXOC1, APRT, RAB13, FN3K, DECR1, HSPA6, SAMHD1, SORD, OGDH, DPYSL5, ETFB, PRMT5, DLAT, MAP2K4, ENO2, COPB1, NSUN2, POLDIP2, MT-CO3, POLR1F, UGDH, AFG2A, AURKB, TUFM, LLGL2, DDX3Y, PAICS, NIFK, SCYL2, ACTR1A, SLC35B2, ERI1, RABGGTB, ATP6V1D, ARF5, ABCF3, NOP56, STEEP1, COG4, RAB33B, ACTR2, UHRF1, YARS2, SUCLG2, PSMD2, PBK, PPP2R2A, MAPK14, RCC1, AGK, ZGPAT, IGF2BP3, PON1, RPS6, GPX4, LRPPRC, USP14, HECTD3, STAT5B, NLN, CD47, ATAD3A, LETM1, RNF40, EIF3D, MTREX, RBM14, SYNCRIP, PUS7, RNF31, CPSF1, NDUFV1, PSAT1, DDOST, GPHN, CHDH, IREB2, PRPF19, SMG8, ELAVL1, LAS1L, LSS, STT3B, TBC1D5, INTS1, DLD, MDH1, AHSA1, KLHL42, GAPVD1, ACADSB, EPS8L2, VCP, ALDH6A1, IDE, PELO, PTGR1, TCP1, ZMYM4, WDR18, CAP1, BLTP3B, LNPEP, STRAP, KYAT3, HADHB, UMPS, MRPS27, YARS1, THUMPD3, AP2M1, LMNA, AFDN, TOP3A, ACTR3, CD2AP, EIF3I, IVD, RRM1, SNRNP40, PLEKHA5, PABPC1, PMPCA, AAAS, KARS1, SERPINB1, MCU, SSB, NIT2, RHOC, ENOPH1, GALK2, DNM1L, BAIAP2L1, KIF2C, EIF2S1, IQSEC2, ATP5F1C, NUP133, DDB1, MVP, YME1L1, SERPIND1, RPS4X, PFKFB2, TPMT, OTUD7B, PMPCB, NCEH1, SF3B3, COG3, HNRNPLL, CHID1, MTA1, CDC73, IPO8, TUSC3, AIFM1, PDIA4, FAM120A, DDX39B, SNRNP200, SUPV3L1, KIF1A, PTCD3, GLT8D1, ILKAP, CSNK2A2, SLC25A20, HSD17B4, CKAP5, EXOSC7, AARS2, ACAP2, HADH, ACAD8, PTGR2, PTPN6, COPS5, COPB2, PUF60, BZW2, PEX6, OXSR1, VWA8, TTLL12, GTF2I, PREB, GART, SPOUT1, NCBP2, EXOSC10, PHB2, IDH3A, PSMB6, PDPK1, TNPO3, LONP1, PSMC5, ZC3HAV1, UBA1, GDI2, SLC25A28, SLC16A1, TRIP13, DDX17, PDCD11, AASDHPPT, RPL13A, WDR12, RALB, NAPRT, RRM2B, RPS3, MFN2, TP53BP2, COQ6, FARSB, VAC14, HNRNPU, LARS1, TKT, DAAM1, CCT4, TLN1, GMDS, CORO1B, ARAP1, PGD, DUS1L, MDH2, METTL14, ACLY, EXOC4, MRPL1, LMNB1, VDAC2, CPT2, LIG1, HM13, GALM, ESRP2, MAGEA4, AFG3L2, SPRYD4, NDUFB5, IQGAP1, MCM4, AKR1C3, EEF1A1, ADSS1, LMNB2, GSR, RAB5B, HNRNPR, AACS, RABGGTA, CRAT, DNPEP, RBM4, RDH11, MYO1D, DNM2, ZFYVE16, VPS45, NADK2, PPM1A, PSMD13, RHBDD2, PTPN1, COPA, UPF1, FIBP, MAPRE2, DDX1, MAGED1, TAX1BP1, EIF3C, RAB5A, DOCK1, SBDS, COQ5, DDX41, ACTL6A, KPNA6, CSTF3, CCDC51, FBL, GNB2, NDUFS1, GSS, RAP2C, C3, HEATR6, ATL3, DDX5, DNAJC3, NOB1, OTUB1, NAE1, SELENBP1, SUZ12, CPSF3, PRPF31, RTCA, SMCHD1, XRCC6, CDC42BPB, RANBP2, OAT, TCAF1, USP24, HSDL2, GOT2, KDM3B, EXOSC2, EIF5B, GTF3C5, GSK3A, MTOR, ZNF622, PRPF6, TMED3, DHRS4, DDB2, MTHFD1, USP47, ITPK1, RBBP7, EPHX1, THOC3, CCNB2, GBF1, TUBGCP3, CRBN, RFC4, ALDH3A2, RIOX2, BUB3, CTDSP1, PTDSS2, TBCD, ANXA4, RRAS2, EPPK1, CAND1, SFXN3, DDX59, STK3, SUGT1, ATIC, GPD1L, ACO1, ESRP1, SEC23IP, NASP, EPRS1, FKBP4, FNDC3A, PRPF3, SETMAR, PPCS, UQCRC2, DDX54, CYB5R1, SCAF4, SNX5, RELCH, PLCB4, ESYT2, BAZ2A, SLC7A5, DDX56, ITIH4, MICU1, CDYL2, STARD10, PRKAR2A, RB1, CCDC154, MYH9, DHX15, POLA1, ILF2, ATG9A, RPL27, ARL2, CLIP1, UBLCP1, RAB18, PPP5C, ATP5F1B, SPATA20, SAR1B, FAH, CLTC, VPS36, PLRG1, DHX36, HSPH1, MRPS22, MCM7, TRAPPC8, RPL8, SPCS3, CSRP1, PTAR1, BAG5, NSF, TARS2, MCCC1, MAT2A, RAB35, CMBL, CHAMP1, CCAR2, FASTKD4, TRMT1L, LIG3, THOC1, NUDC, KRT18, LARP7, RPS9, RAB5C, NCLN, MON2, ATP6V1B2, AHCY, GGT7, USO1, FKBP8, LYPLAL1, SCIN, PSME4, UBR7, PIGS, GLUD1, HSPD1, HACD2, CARS1, CSTF1, DYNC1H1, MLEC, EIF2B4, AKR7A2, SMARCA5, CPNE1, DPYSL2, FLNA, NFIC, GPD2, DLG4, ASF1B, ANKRD16, ANXA5, HK1, HSPA14, MARK2, MTCH2, MAP2K2, HSD17B12, PDCD6IP, LRRC40, GSPT2, PCBP4, POLR1A, TKTL2, DHX9, VARS1, ALDH1L2, NCAPH, EIF2S3, QSOX2, TXNRD1, SMPD4, GNAI2, CLASP1, GMPPA, TBL1XR1, ISOC1, TRMT6, MOSPD2, COLGALT1, CCT6A, ELMO2, RNF14, PRPF8, PDE4D, DDX28, PFKL, TATDN1, SPTAN1, TRAF2, MCUR1, CDC37, PARP1, CBS, STAT1, CARS2, GPN1, PCCA, ZC3HC1, PSMB5, IMPA1, C5, PDHA1, DKC1, DHX16, TMED10, ARF4, DHCR24, MAPK9, SH2D4A, MCM3, TWF1, FAM76B, DMAP1, FKBP5, XPNPEP1, NCOA5, PCYT2, EIF2D, CARM1, FH, PIAS4, ECH1, LMAN1, HARS1, AKT1, MRPS9, WIZ, LBR, PTPRF, KDM2A, DLST, PAPOLA, SLC25A5, GMPR2, GTF3C4, MRPS5, SGPL1, CLPX, HSP90AB1, PKN1, GHDC, CPSF4, DDI2, RPL14, SLC27A4, GCN1, PTPN23, DOCK7, BRAF, SNX6, CPSF2, CCT7, CCDC22, GATB, RUVBL2, CYP51A1, HSPA13, KIFBP, STRBP, A2M, KPNB1, CYFIP1, RPS8, PLEKHA7, EIF2B1, MRPL47

Column: 12943_2025_2320_MOESM5_ESM.xlsx-S4_04_Venn-DEPs-Unnamed_13; 12943_2025_2320_MOESM5_ESM.xlsx-S4_04_Venn-DEPs-Unnamed_15
Genes (832): MFN2, RAB5A, AFDN, ATG9A, OLA1, USP39, PLCG1, KIF2A, RAB7A, CLN6, RNF40, PRKAA1, DDX47, RHOC, MCM4, HACD3, NVL, TLN1, LRBA, CPT2, RAB8B, POLR3A, NUP210, VDAC1, EXOSC1, ATL2, DDX42, LAP3, PTAR1, COMMD2, DHX9, RFC4, GFPT1, ATG4B, LIMS1, BICD2, XAB2, CPOX, TBCD, TARS2, LRSAM1, GLG1, TMEM38B, UTP15, PLK1, TWF1, COPS5, RTF2, KYAT3, CYB5R1, GLYR1, POLR1E, SNRNP200, CPNE1, FKBP8, MAP2K4, IGF2BP3, TOM1L1, SMARCA5, ACAP2, HSDL2, MCAT, SMPD4, ELAC2, GHDC, NR2C1, CDK4, LRRC47, SLC27A3, ETFB, AURKB, ELAVL1, ADK, ZBTB21, FMR1, DDX59, ALDH1B1, FDPS, RRAGC, NDUFAF1, CLPTM1, AIFM1, MOSPD2, MTA1, CPSF2, PRKAR1A, PSMD12, IMPA1, AKR7A2, C5, GALK2, HNRNPUL1, COPA, RNH1, NCOA5, SNX5, EXOC1, HSPA9, RACK1, NAA25, PSMD3, DHX15, ALDH1A1, RAP2C, SEPTIN2, IDH3B, SUCLG2, CCDC22, POLD1, FIBP, MON2, CMAS, RAB3GAP2, DNAJA1, NCLN, CSTF1, PTPN6, SLC25A1, DGKA, CPSF3, HADHB, SHMT2, DYNC1H1, QNG1, ENOPH1, PPCS, MUC5AC, UQCRC2, MTAP, SCYL1, STK39, APEH, ARL6IP5, AP3S1, PDCD6IP, CPSF1, HSPA5, MAEA, AP1M2, PRDX3, MRPS35, THBS4, POLR3F, ACAD8, EIF2B1, ALDH18A1, ACTN4, SPATS2L, TXNRD1, DHRS7B, ME2, LRPPRC, HARS1, HSPA1A, MRPS10, PDPK1, RELCH, RPL18A, POLR2B, STRBP, OPLAH, NAPRT, RCC1L, AFG2A, PPFIBP1, CHD8, NOP58, PSMB7, AMPD2, KATNA1, MTCH2, NUCLEOLIN, RANGAP1, TCP1, RAB3D, GTF3C4, UQCC1, TBCB, APRT, CFL2, NADK2, ACO2, PRKCD, DDI2, EIF4G3, SNCAIP, FKBP4, LARP7, CSRP2, FLNB, ZFR, RPS27, LARS1, SPTLC1, AUH, GOPC, NAT10, FAHD2A, AGAP3, DECR1, ITIH2, CSDE1, ABHD16A, RAB5C, PGAM5, MCCC2, VWA8, METTL1, CDYL2, TMX1, PRKAG1, KRT18, U2AF1, CLIP1, PLEKHA5, GALNT2, CRAT, USO1, SETMAR, HNRNPH2, ZBTB10, CCAR2, PCCB, XRCC5, ZMYM2, ATP2B1, PELO, RBM12, FARSA, RPL15, RCL1, SELENBP1, CHD1L, DHCR24, KDM2A, LDHB, RPS4X, POLR1F, RB1, ACADSB, CASP6, SFXN3, GSPT2, DDX56, L2HGDH, ADSS1, EIF2A, PGGT1B, A2M, YARS2, CCDC154, THUMPD3, HNRNPLL, CARS2, AFG3L2, POLRMT, EPRS1, PSMA3, EIF2S1, TXNRD2, RPS8, PFKL, NEDD4L, CS, ENO2, CROT, NDUFA10, URB1, SPAG9, IPO8, CEP85, PPP3CA, PHB2, IARS2, RAF1, PSAT1, ALDH3A2, VDAC3, MRPS22, SGPL1, AHCYL1, PSMD13, MIDEAS, MBOAT7, WDR1, RALB, PRUNE1, CYP20A1, COPE, PPP4R3A, KIF1A, CYFIP1, PUF60, SUCLA2, OGT, LONP1, SMG7, SERPINB1, TUBGCP3, POR, KDM3B, CCNB2, MRPL47, MTMR11, ACTR3, SH3GLB1, COMP, PACS1, ERI1, MMP15, PDCD11, DIMT1, PFKFB2, SMCHD1, RAB11FIP1, PSMD2, OGFOD2, DLAT, RPL3, RPS3, TRMT1L, SUPV3L1, GGT7, MAP1S, PREB, NUP107, ADAR, RBM15, NOMO1, ATP5F1A, OGA, TBC1D5, RPS6KB2, NSUN2, FN3K, CKMT1A, RPS6, TUBGCP2, ATIC, TRMT1, PRPF8, EIF2B4, OSGEP, MAPKAPK2, KDM1A, TDP2, MT-CO3, EIF2D, AGK, BAG5, GBF1, NSF, BAIAP2L1, PEX3, RBCK1, STARD10, P4HB, NLE1, PSMC5, DDX50, NOB1, GDI1, HACL1, POLR3E, NFIC, VARS1, HSPA8, MAGEA4, NIT2, HNRNPR, ACOT8, DPM1, SIN3A, HMGCS2, DHX36, SYNCRIP, PTPN1, SORD, PON1, MAD2L1, HARS2, FKBP5, AHCY, GDAP1, PNPT1, HSD17B4, PCNA, LTA4H, TMED3, CLASP1, EIF3C, MRPL9, DCPH1, OXCT1, NECAP1, RAB1A, MRPL44, COPB1, DLD, EEF1A2, PPP5C, LEF1, PARP1, USP3, PLRG1, SNX4, SNX6, ACO1, UBA3, NIP7, ALDH9A1, TUBAL3, PLTP, ILKAP, DPYSL2, PDXK, TRAF2, PHGDH, IARS1, ATP5F1B, STOM, WDR5, VIPAS39, RRN3, FLII, PUM3, FAH, ARPC4, HEATR5B, CHDH, INTS1, WIZ, UHRF1, MOCS3, LARS2, ZFYVE16, CLPX, SLC25A5, MRPS5, ACADVL, DOCK7, ZMPSTE24, RRP9, DNAJC3, FLNA, HADHA, AARSD1, IMMT, FAM76B, UTP3, DCTN4, SPTAN1, MCM2, PGM3, OAT, RAB13, G6PD, RPS7, SCYL2, LMNB1, MAPK9, PRPF39, HSD17B8, PSMB5, DGCR8, LLGL2, METTL14, ORC4, ALDH1L2, CARS1, FOXRED1, RDH11, CSK, PDIA4, HNRNPU, BZW1, RARS2, PRPF6, AKR1C3, VCP, GPHN, DDX17, CORO1B, HIBCH, PABPC4, JAK3, POLE, TBL3, ACADM, MTA2, VPS36, TTLL12, MLEC, KIAA2013, PCCA, EXOSC8, CCT6A, IDH2, EXOC5, AARS1, HOOK3, PPP6C, EFL1, CCT2, DCAF7, PIGS, VPS50, AAMP, MYO1C, DDX28, SEPTIN8, HK1, STT3B, RPL8, ITPK1, NUP54, KIFBP, SRPK1, DHODH, WDR77, DDX1, FXR1, GCN1, HDLBP, DDX39B, VPS52, XPNPEP1, MGME1, PHF8, DDOST, HNRNPA0, PTEN, AASDHPPT, COG3, USP9X, RARS1, PSMB6, ZC3HAV1, DHX16, PLPP1, PCYT2, ATAD3B, EEF1G, DKC1, MLH1, STAT3, SPOUT1, MRTO4, RABL2A, NQO1, LMNA, IVD, ARRB1, RAB5B, MVP, TRIM25, NEDD1, ACSL3, LACTB2, CUL1, LIG3, ATP6V1B2, EIF4A1, ARPC2, TRMT5, RNF14, HM13, POLR1A, PTGR2, CUL4A, FASTKD4, RABEP2, LMF2, SNX9, PLEKHA6, MRPL1, YARS1, NUMB, ILF2, HSPH1, ATL3, UPF1, DPP3, DUS1L, HADH, RPL13A, RPL4, CCT5, CSE1L, PMS2, XRCC6, PDE4D, SH3GLB2, ACSS2, FLOT1, AARS2, CRNKL1, DNAJC7, KNTC1, EXOC4, ZGPAT, DNM1, ZWILCH, CAND1, SBDS, COG4, BLTP3B, ELAPOR1, ACSM3, OXSR1, STXBP2, LRRC40, CMBL, FAM120A, DCK, MCCC1, RNPEP, RUFY1, DNAJC10, MYH9, NUDT19, LRRC8A, PSMA6, IPO9, MAOA, MRPL24, C3, PLEKHA7, GSR, DLG4, EIF4G2, POLR2C, ISOC1, CAP1, NUP133, DMXL1, HSP90AA1, LYAR, MCU, MAPRE2, LAS1L, MCM10, THOC3, SAMM50, GMPPA, SHTN1, USP5, ERLIN2, GART, RUVBL2, MPG, PRRC1, GNB2, RABGGTA, KARS1, HSP90B1, EPPK1, DLST, INTS3, MCUR1, ATP6V1A, CSRP1, TMEM209, TPMT, PPP2R2A, SHMT1, ZNF622, ATL1, DDX19A, ISYNA1, SUCLG1, GMDS, PSMC4, USP47, NUP93, GATB, POLDIP2, EPHX1, ARCN1, PRPF31, NOL10, WARS1, PGM2, UBE2K, TUFM, CNDP2, EIF3I, WASHC4, QSOX2, IREB2, MMS19, SLC7A5, ESRP1, GMPPB, WDR43, RPL27A, OGDH, GSS, RAB28, ARHGEF7, LSS, LMNB2, PPAT, GTF2I, SLC25A28, WIPI2, DPP9, HLTF, ATP5F1C, OXR1, VPS45, ITIH4, SLC27A4, GDI2, EMC2, NAA50, MAD1L1, TMEM205, CDC42BPG, ALDH6A1, DNM2, DDX3X, PAICS, MCM5, QTRT2, HSP90AB1, DPH6, MVD, ACADS, IMPDH2, DIS3, GMPS, SLC25A22, TUBGCP6, PPM1A, PSME4, GMPR2, MTHFD1, HSD17B12, GUSB, QDPR, UBLCP1, HNRNPC, SEPTIN7, MRPS27, EIF4G1, RRM2B, GPX4, MCM3, ACTL6A, PRDX2, CHID1, CD2AP, XPO1, USP14, PA2G4, EXOSC7, MCM7, DCAF13, POLD2, ATAD1, AAAS, RPIA, GLT8D1, PRPSAP2, PRDX4, ABCD3, PAPOLA, GPN1, CBS, ACTR1A, LUC7L2, HSPA13, RCC2, TRMT6, RPP30, MAL2, CCT8, IQSEC2, GK, UBE4A, MTREX, EEFSEC, RANBP2, USP24, MAT2A, CAB39, TRUB2, TRABD, MIPEP, ADISSP, CPNE3, TSFM, ADPGK, DSG2, PGD, CYP51A1, PRDX1, ASF1B, EHMT2, GLRX3, CCT7, EIF4A3, ECHS1, TNPO3, RRM1, MYEF2, VPS29, EXOC2, SMG8, LBR, FARSB, TOP3A, IRAK1, ZNG1A, ARFGEF3, ANAPC7, UGDH, TOMM70, IQGAP1, VRK2, DHRS4, TRMT61B, TUSC3, GNAI2, NAE1, CDC73, LNPEP, PMPCA, NDUFV1, ACACA, ZNF326

Column: 12943_2025_2320_MOESM5_ESM.xlsx-S4_04_Venn-DEPs-Unnamed_21
Genes (1232): GLS, KLHL42, GATB, ATG4B, SERPIND1, ITPK1, OPA1, RB1, SLC25A25, CROT, DLG4, ASF1B, NSD3, SNCAIP, MLH1, CSDE1, EPPK1, RNF214, ESRP2, PTPRF, HLTF, PA2G4, ANXA5, WASHC4, WARS1, DGKA, OXCT1, WDR5, PTPN6, TECR, RBM12, FOXRED1, ELAC2, SIGMAR1, GBF1, CSE1L, TMEM209, ILKAP, PLEKHA5, ZMYM2, MAPK14, SIN3A, RNF31, FARSB, TKTL2, GPD1L, RAB13, ATL2, NUCLEOLIN, PLXNB2, PLEKHA7, ARHGAP5, DNAJC10, SH2D4A, SPCS3, OTUB1, TBCD, LMF2, VPS36, TBL3, L2HGDH, NEDD4L, NIT2, RBBP7, MAP2K4, CASP6, ALDH1A1, DHX9, DHRS4, FIBP, ADSS1, SPRYD4, AIFM1, POLR2H, DDX28, ALDH3A2, PSMD3, RAP2C, LTA4H, CLASP1, DCK, RPS6, CAP1, RELCH, ITIH4, RHOC, CRAT, HSPD1, CYBC1, ACADVL, NDUFV1, PIGS, PCCA, GLT8D1, RPS9, BRAF, KRT18, HNRNPLL, COPB2, PLTP, NCAPH, ABCF3, DGCR8, SSB, IVD, ASNS, SMG7, EIF3D, SEC23IP, YIPF5, THUMPD3, TP53BP2, CKAP5, RPL8, KPNA6, RACK1, GLYR1, ZC3HC1, WDR18, FLNA, CDK2, RRN3, CLN6, MAPK9, BCAR1, CYP20A1, SMARCA5, ATP5F1A, AUP1, RAB1B, GTF3C4, BLTP3B, SAR1B, SPTLC1, TRIM3, HECTD3, USP47, ZMPSTE24, BCKDHA, TAX1BP1, PMPCA, RAB33B, GDI1, CSK, DDI2, TWF1, RARS1, HSPA1A, RPS3, USP3, NAA50, HADHB, RNF14, CBR4, TOP3A, HMGCS2, C10orf88, PRKAR1A, PREB, SLC35B2, PSMB6, NCEH1, INTS1, MVD, FLII, DECR1, RFC4, CORO1B, EIF4A3, HSPA4, TUBGCP6, YARS2, PGD, TRMT1, PKN1, GNAI2, NOP56, LBR, ZBTB10, ARHGAP18, HNRNPC, OGDH, PRPF31, MAGEA4, MUC5AC, CAND1, ATP1A3, KDM3B, RRAGC, IARS2, FLOT1, NLE1, ARF5, USO1, AMPD2, PTGR3, PFKL, ADPGK, ARRB1, MTAP, ACTR2, EIF4G3, PRPF39, CCDC154, DHX15, AGAP3, NUP85, PEX13, PPP4R3A, RPL27A, TUBGCP2, OGT, CPOX, HK1, PRPF8, CEP85, SLC16A1, CD47, CUL4A, LLGL2, MIPEP, IDE, RPL27, CLTC, RACGAP1, THOC3, LMNB1, DDX1, PPM1A, RPL4, SMARCB1, MYEF2, BAG5, ARAP1, RPS6KB2, NCBP2, RALB, NUDT19, CDC42BPB, DCAF7, NUP210, OSGEP, ALDH9A1, DSG2, CCAR2, ZGPAT, FKBP8, PSMD14, C5, CPSF1, PRDX4, EEF2, DDX5, SCYL2, TELO2, UBE2Q1, NOP58, ACAD8, TBCB, DARS1, HSPA6, ENO1, LRBA, RANGAP1, MCM4, SCYL1, MMS19, BAIAP2L1, SFXN3, SUCLG1, HADHA, AGK, HSPA9, OPLAH, APRT, PRMT3, FASTKD4, DDX17, IPO9, GTF2I, NOB1, IDH3A, ACACA, PDHX, NCDN, RPL15, LYPLAL1, ACTL6A, GPHN, DAAM1, HNRNPM, MCU, ME2, SAMM50, PACS1, TCP1, PLEKHA6, CRBN, FAM120A, MCM5, SBDS, MCM10, AKR1C3, KYAT3, GART, TRAPPC8, ELP2, MAOA, ATP5F1C, HM13, DHX37, DDOST, ALDH18A1, FAHD2A, UQCRC2, PLK1, LARS1, THBS4, MCM3, SNX9, RBM47, ADAR, SMC3, JAK3, UBAC2, TRUB2, UBLCP1, KARS1, CPSF4, GLG1, ENOPH1, PRPF6, KATNA1, MAPRE3, RPL6, DYNC1H1, PBK, CLPB, UMPS, KPNB1, PRRC1, MAP1S, EIF3C, ZBTB21, URB1, FAM76B, EEF1A2, PNO1, ARHGDIA, RUVBL1, VPS13A, P4HB, BLTP3A, ZC3HAV1, ZNG1A, NRBP1, MDH2, LETM1, FDPS, DNPEP, ATP2B1, SERPINB1, LRCH3, EIF4A1, PCBP4, PARP1, GTF3C3, TXNRD2, HSP90B1, RAB5C, MPG, NUP54, USP39, GPD2, SEPTIN8, PLCB4, GALNT2, EXOC1, ZW10, HOOK3, ISCA1, ACSL3, CCT2, CHDH, OIP5, RAB18, RFC5, DNM1L, RUVBL2, DDX21, HYOU1, RCL1, OTUD7B, TARDBP, VCP, XPO1, MCUR1, MVP, HSD17B12, NQO1, CPNE1, HEATR6, EIF2B1, CMAS, NUDCD1, MRPS10, LONP1, LIG3, WDR12, RARS2, GHDC, RAB5A, RPL14, SRPK1, SHMT1, EHMT2, PTAR1, PSMA3, LRSAM1, OGFOD2, ACSS2, APEH, DPM1, HSD17B11, ZFYVE16, ACADSB, NDUFA10, MRPS9, ATP5F1B, LMNA, ABCD3, VDAC1, GNAI3, DHODH, VDAC3, RRM1, SPATA20, RBM14, NSUN5, OXR1, MRPL3, RRAS2, ABHD16A, DMAP1, DSTN, GOT2, MOCS3, ZWILCH, SUPV3L1, LRRC8A, PPP1R7, EXOSC9, UBA3, NUP133, RCC2, SMG8, FLAD1, ZNF622, HSPA13, COQ6, HACL1, INTS3, PRPS1, AP2M1, FARSA, ELAVL1, POLR1E, WDR33, AASDHPPT, DUS3L, EPRS1, AFG2A, CLPX, MRPL9, KIF1A, PDCD11, NAT10, EPB41L2, VPS50, AARS1, PTPMT1, STAT5B, KNTC1, CTDSP1, PDHA1, PELO, SUGT1, SLC25A28, HSDL2, PHGDH, ALDH6A1, ELAPOR1, VDAC2, ELP3, CSTF1, PSMD13, ATP1A1, MGME1, KDM2A, CNDP2, CARS1, TRABD, POLD1, EIF3E, RAB11FIP1, SAE1, ACO2, PSMG2, RNH1, GUSB, TOMM70, LAP3, KATNAL2, IQGAP3, LSS, ISOC1, PAFAH1B1, RPS8, GMPS, DDB1, SPOUT1, MRPS35, CS, TOM1L1, HARS1, PSMD6, KIFBP, ARPC4, GMPPA, ACTR3, HADH, PGAM5, GGT7, NAPRT, LARP7, CDC42BPG, WIPI2, EMC1, EXOC5, PRPF3, CCT8, SGPL1, NUMB, SEPTIN7, GSK3A, RAB35, MYO1C, UHRF1, MRPL44, RRM2B, RPL35A, DPH6, RAB8B, MAPKAPK2, MVK, UBR7, POLR3E, QDPR, DDX54, UQCC1, DDX3Y, PTGR2, MRPL24, CDK5RAP3, PCCB, NIP7, MCCC1, AARSD1, POLR2C, DDX59, CSRP2, UBE2K, RBM15, TRIM56, IPO8, LMNB2, ANKRD16, STARD10, ARCN1, PHKA1, CCT4, PSMD2, ZMYM4, ERI1, CKMT1A, DLAT, DHX16, RAB1A, NADK2, TSFM, EEF1A1, RPL23A, GSS, ARPC2, CARS2, MAGT1, XAB2, ARF4, MTA2, PPP5C, DIS3, PUS7, DDB2, SH3GLB2, OXSR1, ILF2, PON1, SPAG1, ATP6V1D, PTGR1, AFG3L2, ARIH2, UGDH, PDCD6IP, IARS1, PGM2, MAD2L1, TIPRL, GLUD1, COPE, MAEA, GMPR2, DDHD2, GTF3C5, SORD, ACADS, GPN1, NASP, PCYT2, RRP9, RPL13A, STAT1, STXBP2, MFN2, PMS2, NAE1, MCCC2, SLC25A20, INTS12, TATDN1, XRCC6, GALM, DHRS7B, MAPRE2, VPS29, HSPA5, MTCH2, TUBAL3, RAC1, SNX5, PMPCB, SNRNP40, TMED10, METTL14, EPS8L2, CHD8, TRIP13, TSPO, EIF3I, MRPS22, EEFSEC, CHD1L, CNP, SURF1, ACOT8, AP3S1, HSD17B7, NLN, LMAN1, RILPL1, IGF2BP3, UBE4A, MACROH2A1, SAMHD1, PRDX3, AAMP, PSME4, CRYL1, HIBCH, SCAF4, EXOC4, RETSAT, TARS2, BICD2, MYO19, UTP15, NECAP1, PAPOLA, WDR1, PTPN1, RPP30, USP5, SHMT2, CYB5R1, SYNCRIP, RAB7A, MDH1, NVL, NOMO1, PLRG1, IMPA1, PRKAA1, STEEP1, PRPSAP2, SUCLA2, SHOC2, QTRT2, HEATR5B, EIF2A, PDPK1, RANBP2, SUCLG2, MAT2A, POLR3F, SDSL, CTU2, GBE1, TUFM, VIPAS39, ATAD1, TRIM25, STOM, HSPA14, GDI2, TRMT1L, ATP6V1C1, BRAT1, UBE3C, MARK2, DNM2, RAB3GAP2, AURKB, ETFB, CSNK2A2, CYP51A1, TPMT, PTPN11, ESRP1, COPA, DDX50, USP24, DHCR24, IRAK1, NFXL1, RTF2, MIDEAS, PPP2R2A, ROCK2, DLST, ACADM, PSMC5, ELMO2, MAL2, BZW1, DOCK1, SLC27A4, FH, ARFGEF3, EIF2D, AKR7A2, KIF2C, ATP6V1A, FASN, DHX36, SND1, LRPPRC, NR2C1, RIOX2, DYNC1LI2, BCS1L, DPYSL5, CHD4, TXNRD1, POLD2, PPAT, PPWD1, UTP3, AP1M2, HACD3, HTRA2, STRAP, TUBGCP3, RABGGTA, PUM3, DPP9, KIF2A, OLA1, NEDD1, ERLIN2, DDX41, GDAP1, CPNE3, VAC14, SNX8, UBA1, STK39, LRRC40, DPP3, NUDC, ATIC, HNRNPL, CPSF3, RUFY1, IDH3B, ALDH1B1, SHTN1, IQGAP1, XPNPEP1, EMC3, DNAJC3, NCSTN, AFDN, SLC27A3, RPL18A, TRMT6, ACLY, PHF8, DVL2, ABCE1, RDH11, POLR3A, UTP4, ATG9A, AHSA1, PLPP1, PFKFB2, PUF60, DMXL1, PABPC4, IRAK4, COMMD2, TBC1D5, ARIH1, DDX39B, RTCA, POLE, RBM4, WIZ, CCDC22, SNRNP200, INSR, PABPC1, ACSM3, PTDSS2, KIAA0319L, NIFK, MYH9, PAICS, RPS4X, RPS7, ANXA4, MOSPD2, NDUFAF1, TMEM205, DCPH1, LARS2, SLC25A3, RABEP2, PSMB7, MAGED1, IFT81, MRPL37, TMEM38B, SF3B3, GK, EPHX1, HSPH1, DDX56, DDX42, CDC73, NCOA5, NCLN, SNX2, EDEM3, GSR, MRPL1, SETMAR, MT-CO3, EIF2B4, PSMD8, NOL10, MLEC, DOCK7, GNB2, PSMA6, NDUFS2, ENO2, SNX4, POLR1A, THOC1, DDX3X, RABGGTB, RPIA, NSF, EIF5B, ALDH1L2, CBX4, AKTIP, RAB5B, NUP107, CHID1, RAF1, TCAF1, EPHX2, HACD2, GMPPB, DCAF6, PPFIBP1, FMR1, SNX6, THOP1, MRPL19, MTMR11, POR, STK3, CPT2, HMGCS1, PPCS, CFL2, MTA1, MTREX, NUP93, EXOSC4, DDX19A, LNPEP, VPS45, UPF1, SEPTIN2, PCNA, HSPA8, CCT6A, EFL1, ITIH2, NKRF, TRAF2, PSMC4, NFIC, PRUNE1, NSUN2, BUB3, RCC1L, EXOSC1, SH3GLB1, LRRC47, YARS1, CDC37, SKIC8, HARS2, ACTN4, TRMT5, MRPS5, HDLBP, BABAM1, PPP6C, MTHFD1L, ARL6IP5, RNF40, RPS27, PDXK, MMP15, HNRNPUL1, PFKM, CCDC51, MON2, PPP2R1A, TMX2, CCT7, HOOK1, RNPEP, TOR3A, CCZ1, NDUFB5, STXBP3, SLC12A2, DDX47, AAAS, PON2, AHCYL1, MRPS27, PNPT1, EXOSC10, YES1, FN3K, PFAS, POLDIP2, TDP2, HSP90AA1, COPS5, MBOAT7, RBCK1, TBC1D15, COMP, KDM1A, COLGALT1, ORC4, GSK3B, PRKAG1, WDR77, PHB2, DIMT1, LEF1, PRDX1, TALDO1, DICER1, GPX4, SPATS2L, POLRMT, DNAJA1, KLKB1, CHAMP1, GSPT2, GAPVD1, ADISSP, EXOSC7, GNA11, LACTB2, DLD, FNDC3A, AHCY, C3, MCAT, USP14, SLC25A1, ECHS1, ATM, RPL7, AHCTF1, TUBA1A, SPTAN1, STT3B, CCT5, AUH, STAT3, WDR43, ATAD3B, LUC7L2, CYFIP1, OAT, ATAD3A, FXR1, PGM3, C1orf167, SELENBP1, RAB3D, UTP20, ACAT1, EIF2S1, ACO1, EMC2, COQ5, MYO1D, SPAG9, ADK, PRKAR2A, MAP2K2, HSP90AB1, TLN1, QNG1, ISYNA1, VRK2, MCM2, MAGEA2, MRPL47, XRCC5, PM20D2, A2M, IDH1, PTEN, EXOC2, CRNKL1, LYAR, PSAT1, XPO7, PRPF19, EXOSC8, SLC7A5, SUZ12, TTLL12, ANAPC7, HNRNPA0, PTCD3, RABL2A, CDK4, QSOX2, TRMT61B, NAA25, MICU1, LAS1L, YME1L1, POLR2B, STRBP, DPYSL2, CLPTM1, FBL, RHBDD2, MAD1L1, CD2AP, DCAF13, SETD3, DUS1L, CNOT3, ACTR1A, ARHGEF7, SLC25A22, PRMT5, CSRP1, DCTN4, CSNK1E, PGGT1B, TKT, LIMS1, APIP, CSTF3, PPM1F, BCKDHB, MCM7, IQSEC2, HNRNPR, POLR1F, CUL1, TUSC3, SRPRA, RAB28, GOPC, MCTS1, VARS1, SMPD4, TNPO3, DNAJC7, HPGD, DNM1, THOC6, LIG1, ACAP2, ZNF326, DOCK5, ESYT2, PDIA4, HNRNPH2, CAB39, RAB21, METTL1, ARL2, EIF2B2, VWA8, FAH, RCC1, NDUFS1, IDH2, PEX3, ALDH4A1, PSMD12, SLC25A5, FKBP5, EEF1G, COPB1, NIBAN1, OGA, RPL3, SMCHD1, PRDX2, MRTO4, AACS, GCN1, GMDS, BZW2, MTOR, NFS1, GALK2, TMED3, ATL3, ZFR, PEX6, AKT1, IMPDH2, NIBAN2, CDYL2, TBL1XR1, ATL1, U2AF1, AARS2, KIAA2013, PHKG2, CCNB2, PDE4D, KIF23, POLR1C, COG3, GPI, DKC1, CPSF2, COG4, RRM2, ATP6V1B2, HSD17B4, IREB2, CDC20, VPS52, SCIN, ECH1, HNRNPU, USP9X, ADD1, PSMB5, LDHB, EXOSC2, GLRX3, PPP3CA, TMX1, CLIP1, HSD17B8, PIAS4, EIF4G1, POLA1, EIF2S3, GFPT1, BAZ2A, CARM1, FKBP4, EIF4G2, CMBL, PRKCD, MTHFD1, CBS, HAUS4, PTPN23, TFB1M, FLNB, GLE1, G6PD, IMMT, PLCG1
